Paper: PMC12238069
Gene lists read by software from the paper's tables and supplementary files (Rummagene). Names were converted to human gene symbols, whatever the organism studied; row order is not kept.

Column: fbioe-13-1570270.nxml-TABLE_1-Gene
Genes (6): DUOX1, PLIN2, GAPDH, ATF3, CDKN1A, PTGS2
